Paper: PMC7756309 (part 2 of 2)
Gene lists read by software from the paper's tables and supplementary files (Rummagene). Names were converted to human gene symbols, whatever the organism studied; row order is not kept.

Column: ACER-44-2468-s015.xlsx-Suppl_Table_7_GSEA_Significant-Unnamed_22
Caption: and 1 a priori gene set significantly enriched in the M green module (Table **S7**)  Table S7. Gene set enrichment analysis of PCG utilizing GSEA  Click here for additional data file
Genes (71): SERPINA3 SAA1 ITM2A NFKBIA NNMT VNN2 CTSS EMP2 GADD45B ADM NMI MGST2 TLR1 PYGL LYN HILPDA NEDD9 IRF7 STOM ZC3H13 PARP9 HLA-F RAB25 TLR3 CXCL11 CSTA ITPR3 MS4A6A TM4SF1 SPC25 SLC39A8 FPR1 AZGP1 HLA-A SORCS2 CISH PLIN2 S100A10 FGL2 CHST3 PSMB8 C1S JUN TPM2 MS4A4E ARL4C DAPP1 ZBTB16 HLA-B IFI44 HSD17B11 IL6 ATOH8 ERG NID1 COL1A2 TXNIP ANPEP MT1A C1QB DENND2D GNG11 SERPING1 SH3BP2 CASP1 NRCAM EMILIN1 CEBPB MNDA ABCB1 ITGB4

Column: ACER-44-2468-s015.xlsx-Suppl_Table_7_GSEA_Significant-Unnamed_23
Caption: and 1 a priori gene set significantly enriched in the M green module (Table **S7**)  Table S7. Gene set enrichment analysis of PCG utilizing GSEA  Click here for additional data file
Genes (74): SOD2 SGK1 ATP8B1 MNDA CLDND1 CLDN5 WFDC2 SERPING1 MS4A4A EMCN SLC2A1 MGST2 SBNO2 CLEC4E TEAD4 ZFP36 NNMT CLIC4 MGP CDV3 F5 TAGLN C11orf96 ARL4C CHST3 HILPDA PYGL TM4SF1 IGFBP2 TXNIP GNG11 SLC12A7 SLC39A8 STAB1 SLC16A3 TLR3 LY96 NRP1 NRCAM EMP2 CXCL11 FCN1 IL18R1 PLIN2 SLC16A1 HLA-B FABP4 FGL2 ITPR3 ANGPTL4 COBLL1 FPR1 HLA-F C1R UBE2D3 STOM S100A12 S100A9 ANXA3 TIMP1 HLA-A NFKBIZ CNN3 LGALS1 LILRA3 UBASH3B SAMHD1 TLR1 IFI44 SH3BP2 P3H4 MS4A6A BOC ADM

Column: ACER-44-2468-s015.xlsx-Suppl_Table_7_GSEA_Significant-Unnamed_24
Caption: and 1 a priori gene set significantly enriched in the M green module (Table **S7**)  Table S7. Gene set enrichment analysis of PCG utilizing GSEA  Click here for additional data file
Genes (63): HLA-F IFI44L MPO FGL2 MS4A4A TIMP4 MT1X MVP MS4A4E ITPR3 BCL6 TNFAIP6 CLEC4E MS4A6A GADD45B ANXA3 TFPI2 RGCC FAM114A1 MNDA TIMP1 SLC39A8 TLR2 EDN1 NUB1 SHC1 GADD45G SOD2 CSTA TNFSF13B COL1A2 FABP4 LYN CEBPB NNMT AGTR1 IL6 SGK1 AFP CLEC2B CLIC1 CTSS CISH IGFBP2 HCLS1 CTSZ PXN CASP1 SERPINA3 RNF144B IFI44 PSMB8 TNS1 FCN1 BAG3 PRSS23 TAP1 SOAT1 NFKBIA STOM ERG S100A6 C1R

Column: ACER-44-2468-s015.xlsx-Suppl_Table_7_GSEA_Significant-Unnamed_25
Caption: and 1 a priori gene set significantly enriched in the M green module (Table **S7**)  Table S7. Gene set enrichment analysis of PCG utilizing GSEA  Click here for additional data file
Genes (60): H2AC20 C1R S100A10 SIGLEC5 ADGRG6 TLR3 FGL2 MVP STAT3 CLDN5 NMI APOL4 IFI44 C1QB TBX3 PTH1R TNFAIP6 SAA1 RGCC UBASH3B CEBPB CERS2 MNDA CASP1 LYN NMRK1 PLEK2 S100A12 LILRB3 VWF ERG SLC16A1 AHCTF1 IL18R1 AGTR1 EMCN MS4A4A GJC1 PARP9 MT1X HAL C1orf54 JUN TREM1 AFP MGST2 HMMR EBF1 NEDD9 TUBAL3 DAPP1 TNS1 ZNF124 EMP2 PTPRB SLC7A2 HLA-F ADM SH3BP2 C1S

Column: ACER-44-2468-s015.xlsx-Suppl_Table_7_GSEA_Significant-Unnamed_26
Caption: and 1 a priori gene set significantly enriched in the M green module (Table **S7**)  Table S7. Gene set enrichment analysis of PCG utilizing GSEA  Click here for additional data file
Genes (56): NMI CLEC2B UNG PLA1A C1R HLA-A IFI44L MNDA MS4A6A GNG11 SPTB BCL6 HLA-B DENND2D CLIC4 APOBEC3G MVP SLC46A3 NFKBIZ HSD17B11 SOD2 PSMB8 ATP8B1 MT1X NUP188 NUSAP1 S100A12 BMP2 JUN SHC1 ADM ZBTB16 CEBPB SLC52A3 IFI44 VNN2 ITPR3 TMEM123 SOCS3 DAPP1 TXNIP PYGL ASPM SERPING1 SAA1 ZNF124 PRSS23 FGL2 IRF1 SLC16A3 VWF GIMAP5 CNN3 UBASH3B ARL4C RGCC

Column: ACER-44-2468-s015.xlsx-Suppl_Table_7_GSEA_Significant-Unnamed_27
Caption: and 1 a priori gene set significantly enriched in the M green module (Table **S7**)  Table S7. Gene set enrichment analysis of PCG utilizing GSEA  Click here for additional data file
Genes (58): BAG3 OGN STAT3 BCL6 PYGL FGL2 CSTA ITM2A SIGLEC5 STOM CDV3 CLEC4D TXNIP HLA-A VSIG4 IFI44L KIAA0040 SERPING1 S100A12 ACVRL1 S100A10 CLEC2B ZBTB16 LGALS1 NFKBIZ UBE2D3 MNDA SGK1 PTPRB CDK1 MLKL MPO NID1 FAM20A MS4A6A CEBPB APOBEC3G LXN STAB1 SOCS3 EDN1 DAPP1 ANXA3 NUP188 SLC16A3 SLC16A1 SOD2 NFKBIA MS4A4A TLR2 CLDND1 ZFP36 TGFB3 TLR3 C1QB COL1A2 PTH1R HLA-B

Column: ACER-44-2468-s015.xlsx-Suppl_Table_7_GSEA_Significant-Unnamed_28
Caption: and 1 a priori gene set significantly enriched in the M green module (Table **S7**)  Table S7. Gene set enrichment analysis of PCG utilizing GSEA  Click here for additional data file
Genes (50): TIMP1 NID1 PLIN2 EMCN TGFB3 SVEP1 PXDC1 SIKE1 SEMA7A STOM EDN1 CERS2 CLDN5 RBBP8 NDC1 IFI44L OGN SOD2 RGCC CLEC2B NNMT GADD45B PYGL MGP S100A6 MNDA IL6 FFAR2 F5 ITGB4 ANP32B MGST2 DAPP1 GNG11 C1QB IL18R1 FABP4 FPR1 COL1A2 SHC1 IRF1 SAA1 ELOVL7 LY96 GADD45G TRAM2 CCNI VWF LGALS1 MS4A6A

Column: ACER-44-2468-s015.xlsx-Suppl_Table_7_GSEA_Significant-Unnamed_29
Caption: and 1 a priori gene set significantly enriched in the M green module (Table **S7**)  Table S7. Gene set enrichment analysis of PCG utilizing GSEA  Click here for additional data file
Genes (49): ARL4C SERPING1 STOM OGN FCN1 FAM114A1 ITM2A CLEC4G IL18R1 COL1A2 NFKBIA NDC1 DLGAP5 HMMR F5 RBBP8 PAIP2B CTSS ITGA8 FABP4 SLC16A1 TREM1 ANP32B C1R ANPEP SLC39A8 RGCC HLA-F TIMP1 CLIC4 BMP2 ANXA3 UNG TEAD4 CHI3L2 MS4A7 S100A10 FPR1 ZNF480 S100A6 MNDA EMP2 CTSZ PTPRB MS4A6A TAGLN C7 FGL2 TNFAIP6

Column: ACER-44-2468-s015.xlsx-Suppl_Table_7_GSEA_Significant-Unnamed_30
Caption: and 1 a priori gene set significantly enriched in the M green module (Table **S7**)  Table S7. Gene set enrichment analysis of PCG utilizing GSEA  Click here for additional data file
Genes (40): SHC1 GYS2 APOBEC3G DAPP1 TIMP1 LGALS1 P2RY14 FGL2 ARL4C TAP1 MPO SOD2 CASP1 TLR2 TNS1 MNDA EMILIN1 RGCC IL18R1 TUBAL3 PLEKHA4 CCNI S100A12 SAA1 POU2AF1 TNFRSF10C NMI IGFBP2 MS4A4A STOM HLA-B HMMR CTSS ITM2A CISH SLC16A3 PRX MT1X TFPI2 TEAD4

Column: ACER-44-2468-s015.xlsx-Suppl_Table_7_GSEA_Significant-Unnamed_31
Caption: and 1 a priori gene set significantly enriched in the M green module (Table **S7**)  Table S7. Gene set enrichment analysis of PCG utilizing GSEA  Click here for additional data file
Genes (40): ZFP36 PYGL POLR2K ITM2A MS4A6A LILRB3 NUSAP1 LYN CLDND1 APOBEC3G CEBPB SHC1 S100A12 SLC46A3 BMP2 ANXA3 RAMP3 GADD45B CDV3 S100A10 TAP1 TBX3 ANKRD29 STAB1 H3C14 LGALS1 POU2AF1 NMI FGL2 GIMAP5 PARP9 IFI44 P2RY14 HLA-B SOCS3 IL18R1 LXN HLA-C GPR84 JUN

Column: ACER-44-2468-s015.xlsx-Suppl_Table_7_GSEA_Significant-Unnamed_32
Caption: and 1 a priori gene set significantly enriched in the M green module (Table **S7**)  Table S7. Gene set enrichment analysis of PCG utilizing GSEA  Click here for additional data file
Genes (37): CEBPB APOL4 S100A10 MMRN2 PRSS23 HAL PIM1 CTSZ GADD45G MS4A6A RASIP1 TFPI2 MS4A4A IL6 ZBTB16 RAB25 BAG3 TLR2 AFP RBBP8 FAM20A NDC1 PAIP2B TAP1 CNN3 LYN HLA-F NMI ANP32B H2BC9 NNMT PTPRB SHC1 SOD2 TNFAIP6 C1R GADD45B

Column: ACER-44-2468-s015.xlsx-Suppl_Table_7_GSEA_Significant-Unnamed_33
Caption: and 1 a priori gene set significantly enriched in the M green module (Table **S7**)  Table S7. Gene set enrichment analysis of PCG utilizing GSEA  Click here for additional data file
Genes (39): MPO ARL4C RASIP1 CERS2 ADGRG6 C1orf54 SERPING1 MS4A6A PLEK2 POU2AF1 TREM1 RAMP3 TNFAIP6 SIKE1 C1QB IFI44L ADM GADD45G BOC FPR1 TLR1 PLAGL2 CLEC2B SAA1 C1R ITPR3 SHC1 HSD17B11 P2RY14 CNN3 CDK1 NMRK1 SLC12A7 HLA-A NID1 UBE2D4 NNMT GIMAP5 S100A6

Column: ACER-44-2468-s015.xlsx-Suppl_Table_7_GSEA_Significant-Unnamed_34
Caption: and 1 a priori gene set significantly enriched in the M green module (Table **S7**)  Table S7. Gene set enrichment analysis of PCG utilizing GSEA  Click here for additional data file
Genes (36): S100A10 DSCAM BCL6 ITM2A ADGRG6 RGCC HLA-F UBE2D3 PRX LXN TAGLN IGFBP2 CLEC2B ANPEP NFKBIZ C11orf96 PLAGL2 CYSLTR1 SOX7 ANGPTL4 NMRK1 FABP4 LYN C5orf15 MT1X MS4A7 COL1A2 YTHDC2 STOM NRP1 SOCS3 SAA1 MNDA FLVCR2 TNFAIP6 CTSS

Column: ACER-44-2468-s015.xlsx-Suppl_Table_7_GSEA_Significant-Unnamed_35
Caption: and 1 a priori gene set significantly enriched in the M green module (Table **S7**)  Table S7. Gene set enrichment analysis of PCG utilizing GSEA  Click here for additional data file
Genes (33): NRCAM NMRK1 NFKBIA MNDA ADAMTS1 CDV3 C1orf54 SLC14A1 CTSZ GADD45B STOM NNMT LXN STAB1 UBE2D3 ATP10A YTHDC2 C1R SLC16A3 ZBTB16 CLEC4D HLA-B TFPI2 CDK1 LGALS1 CSRNP1 SOCS3 PRSS23 RNF144B LMOD1 ZNF281 IL18R1 NRP1

Column: ACER-44-2468-s015.xlsx-Suppl_Table_7_GSEA_Significant-Unnamed_36
Caption: and 1 a priori gene set significantly enriched in the M green module (Table **S7**)  Table S7. Gene set enrichment analysis of PCG utilizing GSEA  Click here for additional data file
Genes (31): HSD17B11 LYN HAMP LGALS1 FOLR3 EIF4H IFI44L NRP1 TRAM2 NFKBIA PLEK2 GIMAP5 MVP ARL4C S100A10 KIAA0040 LXN RGCC COL1A2 TREM1 ANPEP HLA-A CEBPB TBX3 FGL2 RASD1 ZBTB16 TLR1 IL18R1 TPM2 DCAF5

Column: ACER-44-2468-s015.xlsx-Suppl_Table_7_GSEA_Significant-Unnamed_37
Caption: and 1 a priori gene set significantly enriched in the M green module (Table **S7**)  Table S7. Gene set enrichment analysis of PCG utilizing GSEA  Click here for additional data file
Genes (31): ITGA8 TREM1 HLA-F NID1 NMI CEBPB CDV3 CCNI GADD45B HLA-B WFDC2 CLEC4E NRP1 DCAF5 EIF4H RLIM ADH1B ADCY4 MMRN2 DAPP1 FPR1 SLC16A1 ITGB4 EMILIN1 GPR84 PIM1 S100A12 HSD17B11 FAM162B TIMP1 TNFAIP6

Column: ACER-44-2468-s015.xlsx-Suppl_Table_7_GSEA_Significant-Unnamed_38
Caption: and 1 a priori gene set significantly enriched in the M green module (Table **S7**)  Table S7. Gene set enrichment analysis of PCG utilizing GSEA  Click here for additional data file
Genes (26): CHST3 NID1 MPO S100A10 IFI44L TLR3 UBE2D3 ATP8B1 MGP PARP9 IL6 TFPI2 ZBTB16 NFKBIA C5orf15 CHI3L2 FGL2 NRCAM NFKBIZ TNFSF13B SAA1 ACOT11 JUN LGALS1 RAMP3 S100A6

Column: ACER-44-2468-s015.xlsx-Suppl_Table_7_GSEA_Significant-Unnamed_39
Caption: and 1 a priori gene set significantly enriched in the M green module (Table **S7**)  Table S7. Gene set enrichment analysis of PCG utilizing GSEA  Click here for additional data file
Genes (23): S100A6 ZNF281 APOBEC3A EBF1 HLA-A CCNI ANPEP C1orf54 STOM TREM1 GIMAP5 ADM HSD17B11 CEBPB MVP IFI44 PRSS23 NUSAP1 SHC1 SLC46A3 ITM2A ACVRL1 MMRN2

Column: ACER-44-2468-s015.xlsx-Suppl_Table_7_GSEA_Significant-Unnamed_40
Caption: and 1 a priori gene set significantly enriched in the M green module (Table **S7**)  Table S7. Gene set enrichment analysis of PCG utilizing GSEA  Click here for additional data file
Genes (23): MGP SOD2 C1QB ACVRL1 HLA-F LXN BCL6 TNFAIP6 COL1A2 NRP1 TIMP1 PRSS23 NUSAP1 C1orf54 IFI44 OGN HLA-C POLR2K CHST3 UBE2D3 PTH1R ZBTB44 F5

Column: ACER-44-2468-s015.xlsx-Suppl_Table_7_GSEA_Significant-Unnamed_41
Caption: and 1 a priori gene set significantly enriched in the M green module (Table **S7**)  Table S7. Gene set enrichment analysis of PCG utilizing GSEA  Click here for additional data file
Genes (19): FZD10 COL1A2 POU2AF1 JUN TFPI2 HSD17B11 STOM HLA-C AGTR1 BCL6 EIF4H ITM2A SAA1 NRP1 SOCS3 LYN HLA-F CCNI NFKBIZ

Column: ACER-44-2468-s015.xlsx-Suppl_Table_7_GSEA_Significant-Unnamed_42
Caption: and 1 a priori gene set significantly enriched in the M green module (Table **S7**)  Table S7. Gene set enrichment analysis of PCG utilizing GSEA  Click here for additional data file
Genes (19): MNDA SMAD6 CALCR MGP IFI44L GJC1 S100A10 HLA-F IL6 RNF144B COL1A2 SLC16A3 NNMT SLC2A5 UBE2D4 SOD2 ANKRD29 NMRK1 FLVCR2

Column: ACER-44-2468-s015.xlsx-Suppl_Table_7_GSEA_Significant-Unnamed_43
Caption: and 1 a priori gene set significantly enriched in the M green module (Table **S7**)  Table S7. Gene set enrichment analysis of PCG utilizing GSEA  Click here for additional data file
Genes (17): SHC1 STOM LXN IGFBP2 C1orf54 DCAF5 TAGLN GIMAP5 P2RY14 SLC7A2 MT1A SOCS3 NID1 SOX7 ATP10A STAB1 F5

Column: ACER-44-2468-s015.xlsx-Suppl_Table_7_GSEA_Significant-Unnamed_44
Caption: and 1 a priori gene set significantly enriched in the M green module (Table **S7**)  Table S7. Gene set enrichment analysis of PCG utilizing GSEA  Click here for additional data file
Genes (16): DAPP1 IL18R1 CLDND1 POU2AF1 FPR1 HSD17B11 SLC7A2 DSCAM COL1A2 CLEC2B SVEP1 S100A6 HLA-B NRP1 SEMA7A WFDC2

Column: ACER-44-2468-s015.xlsx-Suppl_Table_7_GSEA_Significant-Unnamed_45
Caption: and 1 a priori gene set significantly enriched in the M green module (Table **S7**)  Table S7. Gene set enrichment analysis of PCG utilizing GSEA  Click here for additional data file
Genes (17): IL6 JUN DLGAP5 WFDC2 C21orf91 SH3BP2 IFI44 ARL4C FGL2 SAA1 P2RY14 NRCAM EDN1 COL1A2 OGN C1orf54 NRP1

Column: ACER-44-2468-s015.xlsx-Suppl_Table_7_GSEA_Significant-Unnamed_46
Caption: and 1 a priori gene set significantly enriched in the M green module (Table **S7**)  Table S7. Gene set enrichment analysis of PCG utilizing GSEA  Click here for additional data file
Genes (14): LAMC3 GADD45G SVEP1 SPTB NUB1 CEBPB SOAT1 CHI3L2 CLEC2B RASD1 TREM1 PTPRB CALCR S100A12

Column: ACER-44-2468-s015.xlsx-Suppl_Table_7_GSEA_Significant-Unnamed_47
Caption: and 1 a priori gene set significantly enriched in the M green module (Table **S7**)  Table S7. Gene set enrichment analysis of PCG utilizing GSEA  Click here for additional data file
Genes (13): CENPU ANPEP SOCS3 SLC46A3 JUN SVEP1 PAIP2B C7 UBASH3B HLA-B ZBTB16 EBF1 P2RY14

Column: ACER-44-2468-s015.xlsx-Suppl_Table_7_GSEA_Significant-Unnamed_48
Caption: and 1 a priori gene set significantly enriched in the M green module (Table **S7**)  Table S7. Gene set enrichment analysis of PCG utilizing GSEA  Click here for additional data file
Genes (11): C7 PRSS23 COL1A2 S100A10 ARL4C EMILIN1 CXCL11 POLR2K LYN CHST3 KIAA0040

Column: ACER-44-2468-s015.xlsx-Suppl_Table_7_GSEA_Significant-Unnamed_49
Caption: and 1 a priori gene set significantly enriched in the M green module (Table **S7**)  Table S7. Gene set enrichment analysis of PCG utilizing GSEA  Click here for additional data file
Genes (10): ARL4C ZFP36 SHC1 P2RY14 VNN2 IL6 IFI44 NDC1 SLC7A2 ITPR3

Column: ACER-44-2468-s015.xlsx-Suppl_Table_7_GSEA_Significant-Unnamed_50
Caption: and 1 a priori gene set significantly enriched in the M green module (Table **S7**)  Table S7. Gene set enrichment analysis of PCG utilizing GSEA  Click here for additional data file
Genes (8): GADD45B HLA-F SIGLEC5 ARL4C CDV3 PIM1 ZFP36 ADGRG6

Column: ACER-44-2468-s015.xlsx-Suppl_Table_7_GSEA_Significant-Unnamed_51
Caption: and 1 a priori gene set significantly enriched in the M green module (Table **S7**)  Table S7. Gene set enrichment analysis of PCG utilizing GSEA  Click here for additional data file
Genes (7): ADH1B SOAT1 MNDA TNFAIP6 RAB25 JUN SAA1

Column: ACER-44-2468-s015.xlsx-Suppl_Table_7_GSEA_Significant-Unnamed_52
Caption: and 1 a priori gene set significantly enriched in the M green module (Table **S7**)  Table S7. Gene set enrichment analysis of PCG utilizing GSEA  Click here for additional data file
Genes (7): ANPEP C11orf96 AGTR1 IFI44L GADD45B NUP188 FARSB

Column: ACER-44-2468-s015.xlsx-Suppl_Table_7_GSEA_Significant-Unnamed_53
Caption: and 1 a priori gene set significantly enriched in the M green module (Table **S7**)  Table S7. Gene set enrichment analysis of PCG utilizing GSEA  Click here for additional data file
Genes (7): NID1 BPNT2 TGFB3 ARL4C H3C14 SOCS3 S100A12

Column: ACER-44-2468-s015.xlsx-Suppl_Table_7_GSEA_Significant-Unnamed_54
Caption: and 1 a priori gene set significantly enriched in the M green module (Table **S7**)  Table S7. Gene set enrichment analysis of PCG utilizing GSEA  Click here for additional data file
Genes (6): NDC1 TFPI2 AZGP1 SLC12A7 PYGL SLC7A2

Column: ACER-44-2468-s017.xlsx-PCG-Unnamed_1
Caption: eQTLs for the lncRNA (n = 135) versus PCG (n = 15) hubs (Table **S9**)  Table S9. Results from the PCG(A) and lncRNA(B) eQTL analysis at FDR p≤0.10  Click here for additional data file
Genes (5): TM4SF1 SERPINB1 FKBP5 IRF7 S100A11

Column: ACER-44-2468-s019.xlsx-FINAL_RESULTS_ANNOTATED-Suppl_Table_11_Genotype_modulation_of_negatively_correlated_lncRNA_and_PCG_hubs
Caption: and while we observed nominally significant genotype effects modulating lncRNA and PCG interactions (Table **S11**)  Table S11. Genotype modulation of negatively correlated lncRNA and PCG hubs  Click here for additional data file
Genes (11): SERPINB1 FKBP5 TM4SF1 NEDD9 DNMT3B LILRB3 IRF7 SLCO4A1 IFI16 S100A11 C1S
